Gene lists read by software from the paper's tables and supplementary files (Rummagene). Names were converted to human gene symbols, whatever the organism studied; row order is not kept.

Genes (7): ATM, CDKN2A, FANCI, PALB2, RECQL4, RUNX1, WRN
Column: 13058_2018_Article_1011.nxml--Gene_transcript_GRCh37_hg19

Paper: PMC6081832
